Paper: PMC12171993
Source: Rummagene, which extracts columns of genes from supplementary tables. Genes are given as human symbols even where the study used another organism, and not in the table's order.

Column: JVIM-39-e70144-s001.xlsx-Sheet1-Unnamed_6
Genes (16): HTR4, APC, ZFC3H1, GRIK5, PKD2L1, CLK2, SLC35F2, WDR33, HAND1, SHTN1, MARVELD1, CEACAM18, RUSC1, TSKS, RP1L1, ZNF202
